Gene lists read by software from the paper's tables and supplementary files (Rummagene). Names were converted to human gene symbols, whatever the organism studied; row order is not kept.

Genes (615): AARS1, ABAT, ABCA3, ACADVL, ACOT1, ACOT4, ACSS1, ACTR5, ADAMTS8, ADAMTSL5, ADCY1, ADCY9, ADGRB2, ADSS2, AGR3, AGT, AHCYL1, AIF1L, AKIRIN2, ALDH3A2, ALDH6A1, ALKBH3, AMMECR1, AMOT, AMPH, ANKRD10, ANKRD11, ANXA2, AP1M1, APOBEC3A, ARHGAP36, ARID3A, ARMCX1, ARMCX6, ARTN, ASAP2, ATG2B, ATL1, ATOSA, ATP2C2, ATP6V1F, ATP8A1, ATP8B1, ATXN1L, AURKA, AZGP1, B4GALT1, BBOF1, BCAS1, BCL7C, BCOR, BLM, BMERB1, BMF, BMPR1B, BNIP3L, BOK, BTD, C19orf12, C1orf116, C1orf21, C4A, C4B, CA12, CADM1, CAMK1D, CAMK2G, CAP2, CAPN8, CARD19, CASP6, CC2D1B, CCDC160, CCDC170, CCDC191, CCDC74A, CCDC74B, CCNE1, CCNG2, CCP110, CD2BP2, CD72, CDC25A, CDC25B, CDKN2D, CEBPA, CEBPG, CELSR2, CENPA, CENPE, CENPO, CEP43, CETP, CFAP119, CFAP184, CFAP206, CFAP300, CFAP43, CFAP53, CFAP68, CFAP69, CFAP70, CFB, CGNL1, CHCHD6, CHMP4A, CHST8, CIAO2B, CIPC, CIRBP, CITED1, CITED4, CLBA1, CLIC6, CLPSL1, CMC2, CMKLR1, CNOT1, CNTFR, COL4A5, COMT, COX4I1, CRYZ, CSNK2A2, CTDSPL, CTSA, CTSD, CTSL, DAG1, DCDC1, DCDC2, DCK, DDAH1, DDX10, DECR2, DEF8, DEXI, DHRS3, DHRSX, DHX32, DHX38, DIRAS3, DIXDC1, DLG5, DNAAF1, DNAAF11, DNAAF19, DNAI4, DNAI7, DNM2, DOCK11, DPY19L1, DRAM1, DRC12, DRC3, DRC9, DUS2, DYNC2H1, DYNLT3, DYRK3, DYSF, E2F4, EAF2, EEF1AKMT1, EFCAB11, EFCAB12, EFHC1, EFNB2, EHF, EIF2S2, EIF4EBP1, ELF4, ELMO2, ELOVL5, ELP2, EML4, ENDOD1, ENOPH1, ENSA, ENTPD3, ENTREP1, ERICH3, ETNPPL, EVA1B, EVL, EXOC6, EXOG, F7, FAM120A, FAM120AOS, FAM184A, FAM221A, FAM241A, FANK1, FBXO16, FBXO36, FCGBP, FCHSD2, FGD3, FGFR4, FHL2, FLNB, FOXN2, FOXN3, FRK, FYB2, FYCO1, FZD3, GAD1, GALNT10, GALNT18, GALT, GASK1A, GBP4, GBP5, GFRA1, GGPS1, GINS3, GJA1, GLA, GLRB, GLUL, GLYR1, GMPR2, GNG12, GNLY, GOLPH3L, GP1BA, GPATCH2, GPD2, GPR37, GRB2, GREB1L, GRK6, GRPR, GSDMB, GSPT1, HADH, HEATR4, HHEX, HIC2, HIGD1A, HJURP, HLX, HPN, HSD11B1, HSD17B4, HYLS1, ICOSLG, IDO1, IFT38, IFT43, IFT46, IFT70A, IFT74, IFT88, IGFALS, IGFBP4, IGFL1, IGFLR1, IGSF1, IL37, IL6ST, IMPDH1, IMPDH2, INAVA, INPP4B, INSIG1, INSIG2, INTS9, IQCK, IQSEC1, IRS1, IRX2, ISG20, ITGA10, ITPRIPL2, JMJD6, JMJD8, KARS1, KATNB1, KCNE4, KCNF1, KCNH1, KCNK12, KCNK2, KCTD1, KCTD3, KIAA1210, KIF13B, KIF2C, KLHDC9, KLHL42, KLHL5, KLHL6, KRT15, KRT23, LAG3, LAMB3, LAMC2, LCK, LCN12, LEF1, LIAT1, LILRB3, LIME1, LONRF2, LPP, LRCH4, LRIG1, LRRC46, LRRC58, LRRFIP2, LRRN2, LTF, LYRM1, LZTFL1, MAP2K4, MAP3K1, MAPRE2, MAPT, MARCKS, MBOAT1, MCM6, MCOLN1, MED10, MEIS3, METTL25B, MGLL, MICU2, MKX, MLKL, MMGT1, MND1, MPP7, MPZL1, MREG, MRPS21, MSRB1, MST1R, MT1A, MT1F, MT2A, MTCH1, MUC1, MVD, MYB, MYBPC1, MYCN, MYO1G, MYO5C, NAT1, NAXE, NCDN, NCOA3, NCOR1, NDRG1, NEK10, NEK11, NFIA, NINJ1, NIP7, NME3, NME7, NPFFR2, NPSR1, NPY5R, NRIP1, NT5DC2, NTN4, NUP205, NUTF2, ORAI3, ORC6, OSCP1, P2RY8, PAG1, PANX2, PAQR3, PARN, PBX3, PCM1, PDCD4, PDXP, PDZK1, PDZK1IP1, PEX11B, PFKL, PFKM, PGR, PHF11, PHF23, PHYHD1, PIERCE1, PIH1D2, PIK3R1, PIP, PITPNC1, PKIB, PLA2G7, PLAAT4, PLAT, PLCE1, PLCL1, PLEKHA2, PLEKHA4, PLEKHS1, PLK1, PMP22, PNP, POLQ, POLR2F, POLR2L, PPA2, PPL, PPM1J, PPP4R4, PRAG1, PREX1, PRF1, PRUNE1, PSD3, PTGER2, PTGER3, PTHLH, PTP4A2, PTPRT, PTTG2, PVALB, PWWP3B, PYCARD, QSOX2, RAB25, RAB30, RAB31, RAB38, RABEP1, RABL2B, RAI2, RAMP3, RAPGEF1, RASGRP3, RBBP8, RBM24, RCOR3, RCSD1, REEP6, REM1, RERG, RGS22, RIOX1, RLN1, RLN2, RNF43, ROGDI, RSPH1, RSPH3, RTN1, RUNX1, SBSPON, SCGB3A1, SCO1, SCUBE2, SDC2, SDC4, SEC14L1, SEC14L2, SECISBP2L, SEL1L3, SEMA3B, SEMG1, SERPINA1, SERPINA11, SERPINA3, SERPINA5, SERPINA6, SETD9, SFMBT1, SFXN2, SGK3, SGSM1, SH3BGRL, SH3BGRL3, SH3RF2, SHOC2, SHROOM3, SIAH2, SIX1, SIX4, SIX5, SLC12A5, SLC16A9, SLC1A1, SLC1A3, SLC24A1, SLC25A1, SLC25A21, SLC25A24, SLC28A3, SLC2A4RG, SLC30A1, SLC35H1, SLC39A6, SLC40A1, SLC44A2, SLC49A3, SLC4A7, SLC67A1, SLC7A2, SLC7A6, SLITRK6, SLMAP, SMAGP, SMOC2, SMPDL3B, SNX8, SORBS2, SP5, SPA17, SPATA17, SPATA4, SPATA6, SPTAN1, SREBF1, SRR, ST8SIA6, STARD13, STC2, STH, STK10, STK36, STX8, SUCLG2, SULF2, SUSD3, SWAP70, SYNC, SYT9, TBC1D2B, TBCK, TC2N, TCTN1, TENT5B, TERF2IP, TESK1, TFF1, TFF3, TFPI2, TGFBR3, THOC6, THUMPD1, TLCD5, TMEM125, TMEM132A, TMEM218, TMEM219, TMEM256, TMEM26, TMEM53, TMEM8B, TNFRSF11B, TNFRSF4, TNK1, TOP3B, TPD52L2, TPM1, TPRN, TRAF5, TRIM8, TRIP11, TRIP6, TROAP, TSPAN15, TTC12, TUBA3C, TUBA3D, TUBA3E, TXNDC17, UAP1L1, UBALD2, UBE2V1, UBP1, UCKL1, UTP4, VAMP5, VIPR2, VPS35L, VPS45, VPS9D1, VRK2, WDR19, WDR31, WLS, WNK2, WNT5A, XBP1, XK, XPR1, YAP1, ZBTB7C, ZBTB8A, ZC3H14, ZFHX3, ZG16B, ZKSCAN7, ZMYND10, ZNF18, ZNF239, ZNF311, ZNF32, ZNF385B, ZNF552, ZNF608, ZNF648, ZSCAN32
Column: 10549_2020_5763_MOESM7_ESM.xlsx-Sheet2-Probe
Caption: Supplementary file7 (XLSX 113 kb)

Genes (26): BCKDHA, CD247, CDK2, CRK, EGFR, EPB41, EPHA1, EPHA2, EPHA7, EPHB1, EPOR, ERBB2, FES, FGFR3, FLT1, INSR, JAK2, KDR, LCK, MAPK14, PDPK1, PIK3R1, PXN, RET, SLC4A1, STAT4
Column: 10549_2020_Article_5763.nxml--Gene_symbol
Caption: each of the three peptide clusters (Fig. 2d, e and f). Especially in cluster **1**  Kinase substrates (p < 0.05) showing difference in activity in PR+ and PR− in ER+/HER2− breast tumorsEPB41SLC4A1CD247CDK2CRKEGFREPHA1EPHA2EPHA7EPHB1EPORERBB2FESFGFR3INSRJAK2LCKMAPK14BCKDHAPIK3R1PXNPDPK1RETSTAT4FLT1KDR

Paper: PMC7497693
